Paper: PMC9693265
Source: Rummagene, which extracts columns of genes from supplementary tables. Genes are given as human symbols even where the study used another organism, and not in the table's order.

Column: ijms-23-13965.pdf-2-Common_Name
Genes (5): YAP1, GLRX3, SOD1, TYW1, SLC12A2
